Gene lists read by software from the paper's tables and supplementary files (Rummagene). Names were converted to human gene symbols, whatever the organism studied; row order is not kept.

Genes (1539): AAMP, ABCA7, ABCB5, ABCB6, ABCC1, ABCC5, ABCG4, ABHD18, ABHD3, ABI2, ABT1, ACAD10, ACAP2, ACSL1, ACSM2B, ACTA2, ACTB, ACTN4, ACVR2A, ADAD2, ADAM12, ADCY6, ADCY7, ADGRA1, ADGRE1, ADGRE5, ADGRG6, ADIPOR1, ADRA2C, AEBP2, AFAP1L2, AFF1, AGFG2, AGO4, AGPAT1, AGXT, AHNAK, ALDH16A1, ALDH2, ALDH9A1, ALG2, ALG8, ALKBH5, ALOX5, ALYREF, AMBRA1, ANAPC16, ANKAR, ANKRD24, ANKRD31, ANKRD6, ANLN, ANO2, ANP32B, ANXA3, AP1AR, AP5B1, APBB1IP, APLF, APOBEC3D, APOBEC3F, APOOL, APPL2, ARF6, ARHGAP10, ARHGAP30, ARHGAP32, ARHGAP42, ARHGEF6, ARL1, ARL8B, ARMC8, ARMCX4, ARMCX6, ARMH3, ASAP1, ASB8, ASPH, ASRGL1, ASXL2, ATAD2, ATAD2B, ATF4, ATF6, ATF6B, ATF7IP2, ATMIN, ATOSA, ATP13A4, ATP2B2, ATP5F1A, ATP5PF, ATP6V0A1, ATP6V1B2, ATP8A1, ATP9B, ATXN10, ATXN2, AURKA, AVL9, B2M, BAG4, BAG5, BARD1, BAZ1A, BBLN, BCAR3, BCCIP, BCL6, BCORL1, BEX2, BIN1, BIRC3, BLOC1S2, BLTP2, BMAL2, BMPR1B, BMPR2, BOD1L1, BPTF, BRAF, BRAP, BRCA1, BRIP1, BRK1, BRPF1, BTBD10, BTBD3, BTRC, BUB1B, BUB3, BUD31, C11orf87, C12orf75, C1orf162, C1orf50, C22orf15, C2CD3, C2CD5, C3orf38, C3orf52, C4orf36, C5AR1, C6orf120, C6orf132, CA2, CA5A, CACHD1, CACNA1F, CACNG8, CADM2, CALHM1, CAMTA1, CANX, CAPG, CAPN11, CAPN7, CAPZA1, CASP1, CBFA2T2, CBX4, CCAR1, CCDC144A, CCDC150, CCDC171, CCDC180, CCDC30, CCDC43, CCDC92, CCL5, CCNB1, CCND2, CCNG2, CCNK, CCNYL1, CCSER1, CCT5, CCT7, CCZ1B, CD109, CD163L1, CD164, CD209, CD2BP2, CD48, CD72, CD84, CD99L2, CDC14A, CDC27, CDC37L1, CDC42BPA, CDC42EP3, CDH10, CDH13, CDHR5, CDIP1, CDK14, CDK17, CDK5RAP1, CDK5RAP2, CDK8, CDK9, CDKAL1, CDKL4, CDKN1B, CEACAM19, CECR2, CEP128, CEP350, CEP57L1, CEP70, CEP85, CERS6, CETN3, CETP, CFAP157, CFAP20, CFAP20DC, CFAP57, CFAP97D1, CGRRF1, CHADL, CHD6, CHKA, CHMP2A, CIITA, CIZ1, CLBA1, CLDN16, CLDN23, CLDN4, CLIP1, CLK3, CLN3, CLNS1A, CLTB, CNBP, CNOT11, CNOT6L, CNOT8, CNTN2, COBL, COLQ, COMMD7, COP1, COPB2, COPS6, COQ2, CORO1A, CORO1B, CORO1C, COX6B1, COXFA4L2, CPED1, CPLANE1, CPNE6, CPPED1, CPSF6, CRACD, CROCC2, CRX, CRYBG1, CRYL1, CSF3, CSNK1D, CSNK1G1, CSPG4, CSRNP3, CST3, CSTB, CSTF2T, CSTF3, CTDNEP1, CTSZ, CXCL14, CXCL3, CXCR1, CXCR4, CYB5B, CYB5D2, CYBA, CYLD, CYP19A1, CYP2F1, CYP4F8, CYP8B1, CYRIA, CYTH1, CYTH4, CYTIP, DAAM1, DAD1, DAP, DAP3, DAXX, DCBLD1, DCLK2, DCPS, DCT, DCTPP1, DCUN1D2, DDX23, DDX24, DDX3X, DDX54, DECR1, DEDD2, DEF6, DENND10, DENND11, DENND1B, DENND2B, DEPDC5, DERL1, DES, DESI1, DGKD, DGKG, DGKI, DHRS4, DHX15, DHX33, DIS3, DISP2, DKK1, DLEC1, DLGAP1, DLST, DMC1, DMTN, DNA2, DNAAF11, DNAAF9, DNAH2, DNAH7, DNAJA2, DNAJB5, DNAJB6, DNAJC15, DNAJC16, DNAJC3, DNAJC6, DNM1L, DNMT1, DOCK2, DOCK5, DOCK8, DONSON, DRC8, DSCAM, DTNB, DTNBP1, DUS1L, DUSP1, DUSP4, DUSP6, DYM, DYNLL1, DYNLRB1, DYRK1A, EBNA1BP2, ECH1, ECI2, ECPAS, EDEM3, EDF1, EED, EEF2K, EFCAB5, EFEMP2, EGLN1, EGR1, EIF1, EIF2S3, EIF3I, EIF3J, EIF3M, EIF4E, EIF4G3, EIF5A, ELF2, ELN, EMC3, EMSY, ENAM, ENOPH1, ENOSF1, ENTHD1, ENTPD5, ENY2, EPC2, EPDR1, EPS15, EPS15L1, EPS8L1, ERI3, ERICH6, ERLN, ERMARD, ERO1B, ESRP2, ESYT2, ETFA, EVA1C, EVI2B, EXD3, EXOC8, EXT2, EXTL1, EYA3, EZR, FADS2, FAM117B, FAM13B, FAM162A, FAM185A, FAM186A, FAM187A, FAM187B, FAM193B, FAM199X, FAM216A, FAM234B, FANCF, FANCL, FASTKD5, FAT1, FAT2, FAXDC2, FBXL4, FBXL5, FBXO11, FBXO15, FBXO40, FBXO44, FCHO2, FCHSD2, FEM1C, FGD4, FGL2, FGR, FHL1, FIP1L1, FKBP5, FLACC1, FLOT2, FNBP1, FNBP4, FNIP1, FOCAD, FOLR3, FOXA1, FSD1L, FTH1, FTL, FUCA2, FUNDC1, FUT8, FXYD1, FXYD5, GABBR1, GABPB1, GABRA4, GABRB2, GALK2, GALNT8, GAPDH, GARS1, GATA1, GCA, GCLM, GCSAML, GEMIN6, GFAP, GFPT1, GGCT, GHITM, GJC2, GLA, GLCCI1, GLG1, GLIPR2, GLRX, GLYATL2, GMPPB, GNAO1, GNAQ, GNB2, GNB4, GOLGA1, GOLGA4, GOLM2, GON4L, GOPC, GORASP2, GPATCH2L, GPATCH8, GPC5, GPCPD1, GPR150, GPR160, GPR179, GPR21, GPRIN3, GPX1, GRB10, GRIK3, GRK2, GRK6, GRM3, GSE1, GSK3B, GSR, GTF2A1L, GTF2H2C, GTF3C6, H2BC18, H3-3A, H4C1, H4C16, H4C6, H4C9, HADHB, HAPSTR1, HARS1, HAUS1, HAUS2, HAUS7, HCK, HCLS1, HDAC9, HEATR9, HECA, HECTD4, HERC1, HERC2, HERPUD2, HES1, HINFP, HINT1, HINT3, HIVEP1, HLA-DPB1, HLA-DRB1, HMGA2, HMGB2, HMGN3, HNRNPA0, HNRNPA2B1, HNRNPC, HNRNPDL, HNRNPH2, HNRNPL, HNRNPLL, HNRNPU, HNRNPUL2, HOXB8, HOXB9, HPS4, HPS6, HRNR, HSD17B10, HSP90AB1, HSPA1A, HSPA1B, HSPA6, HSPE1, HSPE1-MOB4, HSPH1, HTATIP2, HTATSF1, HVCN1, IAH1, ICA1, ICAM3, ICAM5, IFT140, IFT80, IGF2BP3, IGFN1, IKBKB, IKZF1, IL16, IL1RN, IL2RG, INPP5A, INPP5B, INSYN2B, INTS5, IP6K2, IPCEF1, IPO11, IPO5, IPO8, IQSEC1, IRAG2, IRAK1, IRF2BP2, ISG20, ITGA4, ITGB2, ITGB3BP, ITIH1, ITPKC, JADE1, JAGN1, JAML, JPH2, JUNB, KANSL3, KAT5, KBTBD7, KCNH4, KCNJ12, KCNJ14, KCNJ16, KCNJ9, KCNQ3, KCTD12, KDF1, KDM4B, KDM4C, KDM6B, KHDC4, KHDRBS1, KIAA0319L, KIF21B, KIR2DL3, KLHDC10, KLHL11, KMT2C, KRABD3, KRCC1, KRT15, KRT8, KTI12, LAMP5, LAMTOR1, LAMTOR4, LAPTM4B, LARP1B, LARP4, LASP1, LAT, LAX1, LBH, LCA5, LCN2, LCORL, LCP1, LEFTY2, LEMD2, LGALS1, LGI4, LGMN, LIMD2, LIN52, LIN9, LIPG, LITAF, LIX1L, LMBR1, LOC124903372, LOXHD1, LPAR1, LPAR5, LRCH3, LRCH4, LRFN2, LRIG2, LRP11, LRRC15, LRRC28, LRRC34, LRRC55, LRRC58, LRRFIP1, LRRFIP2, LRRK2, LRRN1, LRTM3, LSM10, LSM6, LSM7, LSP1, LTA4H, LTB, LTBP1, LTV1, LYPLA2, LZIC, MAB21L2, MACROH2A1, MAGEF1, MAGI1, MAGI2, MAGIX, MAGOH, MALL, MALRD1, MAMDC4, MAML3, MAN2A1, MAP2K1, MAP2K2, MAP2K4, MAP2K7, MAP3K1, MAP3K14, MAP3K5, MAP4K3, MAPK10, MAPT, MARCHF1, MARCHF6, MARK2, MAT2A, MAX, MBOAT2, MC2R, MCF2L2, MCL1, MCMBP, MCU, MED12L, MED17, MED18, MED25, MED6, MED8, MEGF9, MEIS1, MEIS3, MEMO1, MEST, METAP1, METTL15, MEX3B, MFN1, MFSD11, MFSD2A, MGST2, MICALL2, MIER1, MIGA1, MIS18A, MITD1, MLC1, MLLT10, MMUT, MNDA, MOAP1, MOB3A, MOBP, MOGAT2, MORC3, MOSPD2, MPEG1, MPLKIP, MPP7, MPV17L2, MRFAP1L1, MROH7, MRPL16, MRPL20, MRPL3, MRPL32, MRPL50, MRPL53, MRPS12, MRPS23, MRPS24, MRPS35, MRS2, MSRB1, MST1, MTDH, MTFP1, MTFR1L, MTHFS, MTMR2, MTMR6, MUC12, MUC2, MUC6, MVP, MYD88, MYO1D, MYO9A, MZT2B, N4BP2L2, NAA25, NAALADL2, NAB1, NABP1, NACAD, NAGK, NAMPT, NANS, NAP1L4, NAT14, NCBP2, NCF2, NCOA5, NDC1, NDST3, NDUFA12, NDUFA13, NDUFA6, NDUFAB1, NDUFAF3, NDUFAF6, NDUFB10, NDUFB11, NDUFB8, NDUFS6, NECAP1, NECTIN2, NEDD4L, NEDD9, NEK11, NENF, NEU1, NEU4, NEURL3, NFE2, NFIB, NFX1, NHSL2, NIBAN1, NKAIN2, NLRC4, NLRC5, NNMT, NOA1, NOL10, NOL6, NOL7, NOMO1, NOP16, NR4A2, NRDC, NRF1, NRIP1, NRROS, NRXN3, NSG1, NUAK2, NUDT1, NUDT22, NUP160, NUP210L, NUP214, NUP35, NUP54, NUTF2, NXF3, NYAP1, NYNRIN, ODAD1, OGDH, OLFM1, ONECUT3, OR10H1, OR2L13, ORC4, OSBPL11, OSCP1, OST4, OTUB1, OTUB2, OTUD1, OXR1, P2RX5, P2RX6, P3H2, PABIR1, PAFAH1B1, PALM3, PAN3, PAPSS1, PARL, PARP1, PARP14, PARVB, PARVG, PAX2, PBDC1, PBLD, PBX4, PCBP2, PCCA, PCDH1, PCDHB9, PCDHGC4, PCDHGC5, PCGF6, PCNT, PDE11A, PDE12, PDE3A, PDE4DIP, PDIA3, PDK1, PDLIM1, PDLIM5, PDXDC1, PDXK, PDZK1IP1, PEBP1, PEF1, PEX3, PF4, PFDN2, PGLYRP2, PGR, PHACTR3, PHB2, PHC3, PHF21A, PHF7, PHKA1, PHKB, PHPT1, PIAS2, PIGF, PIK3C3, PIK3CD, PIP4K2A, PITPNA, PJA1, PJA2, PKD1, PKDCC, PKN1, PKP2, PLA2G12A, PLCD4, PLCE1, PLEKHF1, PLPBP, PLPP7, PLSCR4, PLTP, PLXDC2, PLXNA1, PLXNA2, PLXNA4, PMAIP1, PNN, PNRC1, POGK, POLE2, POLQ, POLR2F, POLR2L, POLR3E, POLR3G, POLR3K, POM121L2, PPA2, PPARGC1A, PPDPF, PPHLN1, PPM1H, PPP1CA, PPP1R3D, PPP2CB, PPP6C, PPTC7, PQBP1, PRDM5, PRDM7, PRDX3, PRELID2, PREX1, PRIM2, PRKACA, PRKAR1B, PRKCB, PRKD1, PRMT2IP, PRNP, PROK2, PROM1, PROSER2, PRPF31, PRPS1, PRR11, PRR16, PRR36, PRR4, PRR7, PRRG1, PRRT3, PRRT4, PRSS16, PSEN1, PSMA7, PSMB3, PSMB6, PSMD12, PSMD13, PSMD4, PSME3, PSME3IP1, PTGIR, PTK2, PTK2B, PTP4A2, PTPMT1, PTPRA, PTPRE, PTPRN, PTPRT, PUDP, PUF60, PURB, PVALB, PYCARD, PYGM, QPCT, QTMAN, RAB11FIP4, RAB15, RAB22A, RAB26, RAB32, RAB35, RAB3B, RAB3C, RAB3D, RAB43, RAB6A, RABGAP1, RABGEF1, RABIF, RAC1, RAE1, RANBP17, RANBP2, RANBP9, RAP1GDS1, RAPGEF2, RASA1, RASL10B, RASSF2, RASSF5, RAVER1, RBM10, RBM23, RBM33, RBM39, RBM5, RBM6, RBX1, RCL1, RCOR1, RCSD1, RDH11, RELCH, REPS1, REPS2, RERE, RESF1, RFX3, RGCC, RGS10, RGS19, RGS2, RGS5, RHBDD1, RHBDD3, RHBDF1, RHBDL3, RHEB, RHOBTB3, RHOG, RIC8B, RICTOR, RILP, RILPL1, RIN3, RIPK2, RIPK4, RLIM, RNASEH2C, RNF113A, RNF114, RNF13, RNF170, RNF182, RNF215, RNF216, RNF24, RNF38, RNFT1, RNPEP, ROMO1, RPA1, RPAP2, RPN1, RPN2, RPP21, RPP25L, RPRD2, RPS6KA1, RRAGA, RRN3, RSBN1, RSBN1L, RSF1, RSRC1, RSU1, RTN4, RTTN, RUNX1, RYK, RYR1, S100A12, S100A4, S1PR4, SACK1F, SALL3, SAMD14, SAMHD1, SANBR, SASS6, SAXO5, SAXO6, SCAF11, SCAF8, SCAI, SCFD1, SCGB1C2, SCIMP, SCLT1, SCN11A, SCN2B, SCN4B, SCUBE3, SDHAF2, SDHAF3, SEC13, SEC22A, SEC31B, SEC61A1, SELENOI, SELL, SELPLG, SEM1, SEMA4B, SEMA4G, SEMA6B, SENP6, SEPHS2, SERAC1, SERF2, SERINC3, SERPINB8, SETD1B, SETMAR, SFI1, SFPQ, SFXN3, SGCD, SGMS1, SGPP1, SH3BGRL3, SH3BP1, SH3BP2, SH3PXD2B, SHANK2, SHISA6, SHMT2, SHROOM1, SIRT1, SKA3, SKIL, SLAIN2, SLC11A2, SLC12A2, SLC15A4, SLC16A1, SLC20A2, SLC22A11, SLC22A23, SLC25A24, SLC25A43, SLC26A1, SLC2A13, SLC2A3, SLC33A1, SLC34A1, SLC35A4, SLC35D2, SLC38A1, SLC38A9, SLC45A4, SLC46A1, SLC5A9, SLC60A2, SLC6A11, SLC6A12, SLC9A9, SLC9B1, SLCO2A1, SLK, SLMAP, SMAD5, SMAP2, SMARCA5, SMARCAL1, SMG1, SMIM26, SMIM3, SMIM7, SMO, SMTN, SMYD3, SND1, SNED1, SNRNP70, SNRPB, SNRPD2, SNX17, SNX22, SNX24, SNX5, SOHLH2, SOS1, SP1, SP4, SPAST, SPATA33, SPATS2, SPIDR, SPIRE1, SPMIP4, SPNS1, SPPL3, SPRYD3, SPSB2, SPSB4, SQLE, SRBD1, SREK1, SRGAP1, SRRM4, SRSF1, SRSF11, SRSF5, SS18L2, SSBP2, SSNA1, ST3GAL3, ST8SIA2, STAT6, STAU2, STC2, STK17B, STK3, STN1, STOML1, STPG2, STRA6, STRN4, STT3A, STT3B, STUM, STX8, STXBP5, SUGP1, SULT1B1, SUMF2, SUPT4H1, SURF6, SUSD1, SUSD2, SUSD3, SUSD5, SUZ12, SYCE1, SYNE3, SYNGR2, SYNGR3, SYT2, TADA2A, TADA2B, TAF10, TAF11, TAL1, TAOK1, TAPT1, TARS3, TASL, TASP1, TBC1D12, TBC1D14, TBC1D23, TBC1D8, TBC1D9, TBC1D9B, TBCC, TBL1X, TCEAL3, TCFL5, TCHH, TDP2, TDRD7, TEC, TECTA, TENT2, TES, TEX14, TEX2, TGS1, THRAP3, THRB, THSD7A, TIAM2, TICRR, TIMM10B, TIMM9, TIPE2, TKT, TLE3, TLK2, TM2D1, TM7SF3, TMBIM1, TMEM102, TMEM106C, TMEM108, TMEM116, TMEM120B, TMEM138, TMEM147, TMEM163, TMEM165, TMEM170B, TMEM181, TMEM236, TMEM243, TMEM258, TMEM42, TMEM62, TMEM74, TMEM9, TMPRSS13, TMPRSS4, TMT1B, TNFRSF10C, TNFRSF11A, TNFRSF1A, TNKS2, TOE1, TOM1L1, TOMM20, TOMM22, TOP6BL, TOPORS, TP53RK, TPH1, TPH2, TPM2, TPM3, TPM4, TPP2, TPST1, TRAF3IP3, TRAPPC1, TRHR, TRIL, TRIM15, TRIM21, TRIM24, TRIM29, TRIM37, TRIM46, TRIM67, TRIM9, TRMT112, TRMT6, TRNT1, TRO, TRPC4, TRPM7, TSLIG1, TSPAN15, TSPYL1, TSR3, TTC23, TTLL5, TUBA1C, TUBAL3, TUBGCP4, TULP4, TYRO3, TYW1, TYW1B, TZMP1, U2SURP, UBA1, UBAC2, UBAP2, UBASH3B, UBE2C, UBE2D1, UBE2E3, UBE2F, UBE2I, UBE2N, UBE2Q2, UBE3A, UBL3, UBN2, UBQLN1, UBQLN2, UBR1, UBR5, UBTD2, UBXN4, UBXN7, UGGT1, UHMK1, UHRF2, UIMC1, UNC5A, UQCC4, UQCRFS1, USB1, USH1G, USP28, USP40, USP48, USP50, UTP23, UTS2, VAMP3, VAV1, VCPIP1, VDAC3, VEGFC, VEZT, VGLL4, VHL, VIRMA, VMA12, VPS37A, VPS54, VSIG10L, VSIR, VSTM4, VTI1B, VWA1, WASF1, WDPCP, WDR33, WDR36, WDR37, WDR6, WDR7, WIPF1, WIPI1, WNT4, WTAP, WWOX, WWP1, XAB2, XIRP1, XPO1, XPO7, XRCC5, YBEY, YES1, YIPF2, YPEL2, YTHDC1, YTHDF1, ZBTB18, ZBTB49, ZBTB6, ZC3H12C, ZC3H6, ZC3HAV1, ZCCHC2, ZCWPW2, ZDHHC11, ZDHHC15, ZDHHC18, ZDHHC4, ZFAND2A, ZFAND6, ZFP36, ZFPM2, ZHX3, ZMYND11, ZMYND12, ZMYND8, ZNF10, ZNF100, ZNF101, ZNF106, ZNF146, ZNF180, ZNF217, ZNF236, ZNF256, ZNF280D, ZNF292, ZNF334, ZNF346, ZNF354A, ZNF385C, ZNF462, ZNF488, ZNF551, ZNF556, ZNF566, ZNF574, ZNF593, ZNF593OS, ZNF624, ZNF625, ZNF646, ZNF648, ZNF66, ZNF664, ZNF75A, ZNF892, ZNHIT1, ZRANB2, ZSWIM6, ZWILCH, ZXDB, ZXDC, ZZEF1
Column: abb1654_Data_file_S4.xlsx-Classifier_Gene_list-ENSG00000251209
Caption: Data file S4

Genes (511): AAMP, ABT1, ACIN1, ACSL1, ADCY7, ADSS2, AGFG1, AHNAK, AIP, ALDH16A1, ALDH2, ALDH9A1, ALG2, ALKBH5, ALOX5, ALYREF, ANAPC16, ANXA1, ANXA2, ANXA3, AP1AR, AP5B1, APAF1, APBB1IP, AQP9, ARF6, ARHGAP30, ARHGAP42, ARHGEF6, ARL1, ARPC5L, ATG3, ATP5F1A, ATP6V1B2, BAG4, BAG5, BCCIP, BCL6, BEX2, BIN1, BIRC3, BLOC1S2, BOD1L1, BRPF1, BUB3, C1orf162, C3orf38, C5AR1, C6orf120, CAMLG, CAPG, CASP1, CCDC12, CCDC43, CCDC50, CCND2, CCNG2, CCT7, CD2BP2, CD48, CD72, CDC37L1, CDC40, CDK9, CDKN1B, CEBPG, CETN3, CLK3, CLTB, CNBP, CNIH4, COPB2, COPS6, CORO1A, COX16, COX6A1, CPPED1, CPSF6, CSNK1D, CSTB, CSTF2T, CXCR1, CXCR2, CYB5B, CYBA, CYLD, CYRIA, CYTH1, CYTH4, CYTIP, DAXX, DCTPP1, DDX23, DDX24, DDX3X, DDX54, DECR1, DEF6, DENND10, DENND11, DHX15, DNAJA2, DOCK2, DOCK8, DRC12, DTNBP1, DUS1L, EBNA1BP2, ECH1, ECI2, EDF1, EGLN1, EIF2S3, EIF3I, EIF3M, ENOPH1, ENY2, EPC2, EVI2B, EXOC8, EZR, FAM117B, FAM199X, FANCF, FBXL5, FEM1C, FGL2, FGR, FH, FKBP5, FLOT2, FNBP1, FOLR3, GAPT, GCA, GGCT, GLIPR2, GLRX, GNB2, GON7, GOPC, GORASP2, GPR160, GPRIN3, GRK2, GRK6, H2BC18, H4C1, H4C16, H4C6, H4C9, HAPSTR1, HARS1, HAUS7, HCCS, HCK, HCLS1, HDAC2, HECA, HES1, HINT1, HINT3, HIVEP1, HLA-DPB1, HLA-DRB1, HMGB2, HMGN3, HNRNPA0, HNRNPA2B1, HNRNPC, HNRNPDL, HNRNPF, HNRNPH2, HNRNPL, HNRNPU, HPS6, HSD17B10, HSP90AB1, HSPA1A, HSPA1B, HSPA6, HSPE1, HSPH1, HTATSF1, HVCN1, IAH1, ICAM3, ID1, IER3IP1, IKZF1, IL16, IL1RN, IL2RG, INTS5, IP6K2, IPO5, IQSEC1, IRAK1, ISG20, ITGA4, JAGN1, JAML, JUNB, KARS1, KAT5, KBTBD7, KCTD12, KDM6B, KHDRBS1, KLHL11, KRCC1, LAMTOR4, LASP1, LCP1, LGALS1, LILRA6, LIMD2, LIX1L, LRCH4, LRIF1, LRRC58, LRRK2, LSM10, LSM6, LSM7, LSP1, LTA4H, LTB, LYPLA2, LYSET, LYZ, MACROH2A1, MAGEF1, MAGOH, MAP2K1, MAP2K2, MAP3K1, MARCHF1, MARK2, MAT2A, MCL1, MCMBP, MED8, MEGF9, MME, MMP9, MMUT, MNDA, MOAP1, MOB3A, MOSPD2, MPLKIP, MPV17L2, MRFAP1L1, MRPL16, MRPL20, MRPL3, MRPL32, MRPL42, MRPL50, MRPL53, MRPS12, MRPS24, MSL3, MSRB1, MTFP1, MTHFS, MTIF3, MTMR6, MVP, MYD88, MZT2B, NABP1, NAGK, NAMPT, NANS, NARS1, NCBP2, NCF2, NDUFA12, NDUFA13, NDUFAB1, NDUFB10, NDUFB11, NDUFB2, NDUFB8, NDUFS6, NEDD9, NIBAN1, NLRC4, NOA1, NOAZFP, NOL7, NOP16, NSG1, NUDT1, NUDT22, NUP160, NUP214, OGDH, OSBPL11, OTUB1, OTUD1, P2RX5, PABIR1, PARP1, PARP14, PBDC1, PDXK, PEBP1, PFDN2, PHB2, PHPT1, PI3, PIK3CD, PJA1, PJA2, PLP2, PMAIP1, PNRC1, POLDIP3, POLR2F, POLR2L, POLR3K, PPP1CA, PPTC7, PQBP1, PRDX3, PRKACA, PRMT2IP, PROK2, PRPF31, PRPS1, PSMA4, PSMA7, PSMB3, PSMB6, PSMD12, PSMD13, PSMD4, PTGS2, PTK2B, PTPMT1, PTPRE, PUDP, PUF60, PURB, PYCARD, RAB11FIP4, RAB22A, RAB3D, RAB43, RAB9A, RAE1, RASSF2, RASSF5, RAVER1, RBM47, RCN3, RCOR1, RCSD1, RESF1, RETN, RGS19, RGS2, RHOG, RIN3, RLIM, RNASEH2C, RNF113A, RNF114, RNF182, RNPEP, ROMO1, RPP21, RPP25L, RPS6KA1, RRAGA, RRAGC, RRN3, RSBN1, S100A12, S100A4, S1PR4, SAMHD1, SASS6, SCIMP, SDHAF3, SEC13, SELL, SELPLG, SEM1, SEPHS2, SETD1B, SH3BP1, SHLD3, SHMT2, SIRT1, SKIL, SLC25A24, SLC38A1, SLU7, SMAP2, SMIM26, SND1, SNRNP70, SNRPB, SNRPD2, SNX17, SNX2, SP1, SPSB2, SRSF1, SRSF11, SRSF7, SS18L2, SSNA1, STAT6, STEAP4, STK17B, STN1, STX8, STYX, SULT1B1, TADA2B, TAF11, TAF13, TAF1A, TASL, TBC1D12, TBCC, TBL1X, TCEAL3, TDP2, TDRD7, TES, TFEC, TGIF2, TGS1, THRAP3, TIMM10B, TIMM9, TIPE2, TKT, TLE5, TMEM147, TMEM170B, TMEM216, TMEM243, TNFRSF10C, TNKS2, TOE1, TOMM20, TOMM22, TOP2B, TOPORS, TP53RK, TRAF3IP3, TREM1, TRIM21, TRMT112, TRMT6, TSPYL1, TULP4, U2SURP, UBA1, UBE2D1, UBE2I, UBE2N, UBL3, UBQLN2, UBTD2, UHMK1, UQCC4, UQCRB, UQCRFS1, UQCRQ, USP28, USP5, UTP23, VAV1, VBP1, VCPIP1, VHL, VMA12, WDR36, WDR6, WTAP, XAB2, XRCC5, YBEY, YTHDC1, YTHDF1, ZBTB18, ZBTB6, ZC3HAV1, ZDHHC18, ZNF100, ZNF101, ZNF106, ZNF146, ZNF180, ZNF217, ZNF256, ZNF574, ZNF770, ZNHIT1, ZNHIT6, ZRANB2, ZSWIM6, ZXDB
Column: abb1654_Data_file_S1.xlsx-Upregulated_genes-List_of_upregulated_genes_AD_vs_NCI
Caption: Data file S1

Genes (509): AAMP, ABT1, ACIN1, ACSL1, ADCY7, ADSS2, AGFG1, AHNAK, AIP, ALDH16A1, ALDH2, ALDH9A1, ALG2, ALKBH5, ALOX5, ALYREF, ANAPC16, ANXA1, ANXA2, ANXA3, AP1AR, AP5B1, APAF1, APBB1IP, AQP9, ARF6, ARHGAP30, ARHGAP42, ARHGEF6, ARL1, ARPC5L, ATG3, ATP5F1A, ATP6V1B2, BAG4, BAG5, BCCIP, BCL6, BEX2, BIN1, BIRC3, BLOC1S2, BOD1L1, BRPF1, BUB3, C1orf162, C3orf38, C5AR1, C6orf120, CAMLG, CAPG, CASP1, CCDC12, CCDC43, CCDC50, CCND2, CCNG2, CCT7, CD2BP2, CD48, CD72, CDC37L1, CDC40, CDK9, CDKN1B, CEBPG, CETN3, CLK3, CLTB, CNBP, CNIH4, COPB2, COPS6, CORO1A, COX16, COX6A1, CPPED1, CPSF6, CSNK1D, CSTB, CSTF2T, CXCR1, CXCR2, CYB5B, CYBA, CYLD, CYRIA, CYTH1, CYTH4, CYTIP, DAXX, DCTPP1, DDX23, DDX24, DDX3X, DDX54, DECR1, DEF6, DENND10, DENND11, DHX15, DNAJA2, DOCK2, DOCK8, DRC12, DTNBP1, DUS1L, EBNA1BP2, ECH1, ECI2, EDF1, EGLN1, EIF2S3, EIF3I, EIF3M, ENOPH1, ENY2, EPC2, EVI2B, EXOC8, EZR, FAM117B, FAM199X, FANCF, FBXL5, FEM1C, FGL2, FGR, FH, FKBP5, FLOT2, FNBP1, FOLR3, GAPT, GCA, GGCT, GLIPR2, GLRX, GNB2, GON7, GOPC, GORASP2, GPR160, GPRIN3, GRK2, GRK6, H2BC18, H3C4, H4C1, H4C16, H4C6, H4C9, HAPSTR1, HARS1, HAUS7, HCCS, HCK, HCLS1, HDAC2, HECA, HES1, HINT1, HINT3, HIVEP1, HLA-DPB1, HLA-DRB1, HMGB2, HMGN3, HNRNPA0, HNRNPA2B1, HNRNPC, HNRNPDL, HNRNPF, HNRNPH2, HNRNPL, HNRNPU, HPS6, HSD17B10, HSP90AB1, HSPA6, HSPE1, HSPH1, HTATSF1, HVCN1, IAH1, ICAM3, IER3IP1, IKZF1, IL16, IL1RN, IL2RG, INTS5, IP6K2, IPO5, IQSEC1, IRAK1, ISG20, ITGA4, JAGN1, JAML, JUNB, KARS1, KAT5, KBTBD7, KCTD12, KDM6B, KHDRBS1, KLHL11, KRCC1, LAMTOR4, LASP1, LCP1, LGALS1, LILRA6, LIMD2, LIX1L, LRCH4, LRIF1, LRRC58, LRRK2, LSM10, LSM6, LSM7, LSP1, LTA4H, LTB, LYPLA2, LYSET, LYZ, MACROH2A1, MAGEF1, MAGOH, MAP2K1, MAP2K2, MAP3K1, MARK2, MAT2A, MCL1, MCMBP, MED8, MEGF9, MME, MMP9, MMUT, MNDA, MOAP1, MOB3A, MOSPD2, MPLKIP, MPV17L2, MRFAP1L1, MRPL16, MRPL20, MRPL3, MRPL32, MRPL42, MRPL50, MRPL53, MRPS12, MRPS24, MSL3, MSRB1, MTFP1, MTHFS, MTIF3, MTMR6, MVP, MYD88, MZT2B, NABP1, NAGK, NAMPT, NANS, NARS1, NCBP2, NCF2, NCOR2, NDUFA12, NDUFA13, NDUFAB1, NDUFB10, NDUFB11, NDUFB2, NDUFB8, NDUFS6, NEDD9, NIBAN1, NLRC4, NOA1, NOAZFP, NOL7, NOP16, NSG1, NUDT1, NUDT22, NUP160, NUP214, OGDH, OSBPL11, OTUB1, OTUD1, P2RX5, PABIR1, PARP1, PARP14, PBDC1, PDXK, PEBP1, PFDN2, PHB2, PHPT1, PI3, PIK3CD, PJA1, PJA2, PLP2, PMAIP1, PNRC1, POLDIP3, POLR2F, POLR2L, POLR3K, PPP1CA, PPTC7, PQBP1, PRDX3, PRKACA, PRMT2IP, PROK2, PRPF31, PRPS1, PSMA4, PSMA7, PSMB3, PSMB6, PSMD12, PSMD13, PSMD4, PTGS2, PTK2B, PTPMT1, PTPRE, PUDP, PUF60, PURB, PYCARD, RAB11FIP4, RAB22A, RAB3D, RAB43, RAB9A, RAE1, RASSF2, RASSF5, RAVER1, RBM47, RCN3, RCOR1, RCSD1, RESF1, RETN, RGS19, RGS2, RHOG, RIN3, RLIM, RNASEH2C, RNF113A, RNF114, RNF182, RNPEP, ROMO1, RPP21, RPP25L, RPS6KA1, RRAGA, RRAGC, RRN3, RSBN1, S100A12, S100A4, S1PR4, SAMHD1, SASS6, SCIMP, SDHAF3, SEC13, SELL, SELPLG, SEM1, SEPHS2, SETD1B, SH3BP1, SHMT2, SIRT1, SKIL, SLC25A24, SLC38A1, SLU7, SMAP2, SMIM26, SND1, SNRNP70, SNRPB, SNRPD2, SNX17, SNX2, SP1, SPSB2, SRSF1, SRSF11, SRSF7, SS18L2, SSNA1, STAT6, STEAP4, STK17B, STN1, STX8, STYX, SULT1B1, TADA2B, TAF11, TAF13, TAF1A, TASL, TBC1D12, TBCC, TBL1X, TCEAL3, TDP2, TDRD7, TES, TFEC, TGIF2, TGS1, THRAP3, TIMM10B, TIMM9, TIPE2, TKT, TLE5, TMEM147, TMEM170B, TMEM216, TMEM243, TNFRSF10C, TNKS2, TOE1, TOMM20, TOMM22, TOP2B, TOPORS, TP53RK, TRAF3IP3, TRAPPC13, TREM1, TRIM21, TRMT112, TRMT6, TSPYL1, TULP4, U2SURP, UBA1, UBE2D1, UBE2I, UBE2N, UBL3, UBQLN2, UBTD2, UHMK1, UQCC4, UQCRB, UQCRFS1, UQCRQ, USP28, USP5, UTP23, VAV1, VBP1, VCPIP1, VHL, VMA12, WDR36, WDR6, WTAP, XAB2, XRCC5, YBEY, YTHDC1, YTHDF1, ZBTB18, ZBTB6, ZC3HAV1, ZDHHC18, ZNF100, ZNF101, ZNF106, ZNF146, ZNF180, ZNF217, ZNF256, ZNF574, ZNF770, ZNHIT1, ZNHIT6, ZRANB2, ZSWIM6, ZXDB
Column: abb1654_Data_file_S1.xlsx-Upregulated_genes-Unnamed_1
Caption: Data file S1

Paper: PMC7821903 (part 2 of 4)
